Paper: PMC11325045
Source: Rummagene, which extracts columns of genes from supplementary tables. Genes are given as human symbols even where the study used another organism, and not in the table's order.

Column: 41420_2024_2136_MOESM9_ESM.pdf-0-USP29
Genes (9): USP18, JOSD1, USP17L2, USP32, USP44, UCHL1, UBTD1, USP51, USP13
